Paper: PMC9549781
Gene lists read by software from the paper's tables and supplementary files (Rummagene). Names were converted to human gene symbols, whatever the organism studied; row order is not kept.

Column: Table_1.xlsx-Sheet1-markers
Caption: (TAMs), B cells, monocytes, T cells (general), and CD8+ T cells, in ccRCC ( **Table S1**)  Correlation analysis between the FDX1 gene expression and immune cell gene marker expression using the “correlation” module of the Gene Expression Profiling Interactive Analysis and Tumor Immune Estimation Resource databases  Click here for additional data file
Genes (55): AHR, ARG1, BCL6, CCL2, CCR3, CCR5, CCR8, CD14, CD19, CD1C, CD38, CD7, CD80, CD86, CD8A, CD8B, CEACAM8, CPA3, CSF1R, CTLA4, CXCR5, FCGR3B, FOXP3, FUT4, HAVCR2, HDC, ICOS, IFNG, IL12RB2, IL17A, IL27RA, IL2RA, IRF4, IRF5, ITGAM, ITGAX, KIR3DL1, KRT20, LAG3, MRC1, MS4A2, MS4A4A, NOS2, PTGS2, SPI1, STAT1, STAT3, STAT4, STAT5A, STAT6, TBX21, TGFBR2, THBD, TPSAB1, TPSB2
